Gene lists read by software from the paper's tables and supplementary files (Rummagene). Names were converted to human gene symbols, whatever the organism studied; row order is not kept.

Genes (30): A2M, AFM, AGT, APCS, APOA1, APOB, APOE, AZGP1, C3, CLU, CP, CPN2, FCN3, FN1, GC, GPX3, GSN, HABP2, HBB, HP, HPX, ITIH4, LRG1, PLG, PROS1, RBP4, SERPINC1, SERPINF2, TTR, VIM
Column: srep07140.nxml--Gene_name
Caption: binding protein, visualized in 2D-DIGE were also identified in the LC-based quantitative proteomics approaches (**Table 1**)  Partial list of the differentially expressed proteins identified in different grades of meningiomas*APOBC3A2MAPOA1CPFN1HPGCSERPINC1HPXPLGITIH4AZGP1HBBGSNAFMSERPINF2TTRAPOECLUAGTVIMPROS1FCN3APCSLRG1HABP2CPN2GPX3RBP4

Paper: PMC5382771
